Paper: PMC6273224
Source: Rummagene, which extracts columns of genes from supplementary tables. Genes are given as human symbols even where the study used another organism, and not in the table's order.

Column: molecules-21-00911.nxml--Unnamed_11
Caption: identified. The identified or characterized results of THPECs, EPECs and DEPECs were listed in **Table 2**  The MS characterization and identified or characterized results of DEPECs, EPECs and THPECs from S1 to S3F3F5F6F7F8F9F10
Genes (7): ATP5PF, F10, F3, F5, F7, F8, F9
